Paper: PMC4272259
Source: Rummagene, which extracts columns of genes from supplementary tables. Genes are given as human symbols even where the study used another organism, and not in the table's order.

Column: pone.0114263.s001.xls-TableS5-Unnamed_1
Caption: Table S1 in **S1 File**  Table S1, Clinical and pathological features of 22 HBV-associated HCCs. Table S2, The summary of whole genome sequencing data. Table S3, The summary of RNA-Seq data. Table S4, The summary of genome-level somatic changes identified by whole genome sequencing data. Table S5, List of significantly mutated genes. Table S6, Mutations at splicing sites and their effect on transcriptome. Table S7, Cancer specific splicing aberrations identified using RNA sequencing data of tumors. Table S8, Human-human fusion transcripts identified using RNA sequencing data of tumors. Table S9, Human-human fusion transcripts identified using RNA sequencing data of adjacent normal tissue. Table S10, HBV-human fusion transcripts identified using RNA sequencing data of tumors. Table S11, HBV-human fusion transcripts identified using RNA sequencing data of adjacent normal tissues. Table S12, Overexpressed genes with associated SVs or HBV integrations.(XLS)  Click here for additional data file
Genes (15): APOB ARID2 BRD7 COL6A5 COL6A6 HNF4A LRP2 MYCBP2 PCLO RPS6KA3 TP53 TTN USH2A VPS13B ZNF208

Column: pone.0114263.s001.xls-TableS6-Unnamed_4
Genes (37): ACOX2 ARID2 ATRNL1 AXIN1 CALD1 CCSER1 CIT CPS1 CSDE1 CTR9 CYP4Z1 DNAH14 EXOC6B FAM151B HNF4A IMPG1 ING3 IPO7 LRRFIP2 MYCBP2 NUPR1 PARPBP PGM2 ROPN1B RPS6KA3 RSPO1 S100A12 SCAMP3 SEPTIN14 SNAP23 SPINK6 SUPT6H TP53 UBE4B UPF3B USP13 WDR45

Column: pone.0114263.s001.xls-TableS7-Unnamed_1
Genes (234): AAK1 AASS ABCA5 ABCA8 ABCC6 ACSL5 ADGRV1 ADH1C AGAP1 AGPAT4 AKR1C4 ALDH8A1 AMN ANGPTL2 ANGPTL6 ANO10 ANO2 APOC4 ARFGEF2 ASCC3 ASPG ASS1 AXIN1 BMERB1 BMP5 BORCS7 BRMS1L C11orf52 C8A CALML4 CAPS CASP7 CDH23 CDHR2 CDHR5 CETP CFH CGREF1 CHD1 CLIC2 CLPB COL18A1 COLEC11 CPS1 CPT1B CRYZ CTR9 CYP4F3 CYRIB DBT DCDC2 DDTL DDX27 DGCR6 DHDH DHX38 DMD DPT EEFSEC EHD3 ENO3 EPHX1 EPHX2 EPS8L2 ERBB3 ESYT1 F7 FAH FCGRT FES FIS1 FN1 GCDH GGT5 GHR GINM1 GLRX3 GMDS GOLGA3 GPD1 GPT GRAMD1C GRB14 GRB2 HDHD3 HGF HINT2 HOOK3 HSCB IDNK IFT122 ING3 IPO7 IQGAP2 ITIH1 KCNMA1 KHDRBS3 KIAA1755 KIF12 KIF13B KIF21B KLB KRT8 LAMB2 LDB2 LIME1 LIPC LMBRD1 LONP1 LPP LRRC47 LRRFIP2 LTBP4 MACROD1 MAD1L1 MAMDC4 MCM3AP MCTS1 MGLL MMRN2 MTAP MYBBP1A MYLK MYOM1 NARS2 NCAM1 NCBP3 NCOR1 NDUFAF3 NDUFAF6 NOP2 NOS3 NOSTRIN NR1I3 NREP NSMF OPLAH OTUD7B PALM2AKAP2 PAN2 PAQR5 PCGF3 PCSK6 PEPD PGM2 PHKG2 PIBF1 PIEZO2 PKLR PNKD PNPLA7 POLRMT PPFIA1 PPP1CB PPP4R3B PPP6R2 PRICKLE4 PRKAR1A PRODH PROS1 PRPF40B PTGDS PTPRB RABL6 RALGAPA2 RARS2 RB1 RCHY1 RGS18 RIOK2 RIPOR3 RNF14 RNF34 RPAP3 RPS6KA3 RTN3 SAFB SCNN1D SCTR SCUBE1 SEC22B SELENBP1 SEMA4D SERINC2 SETD2 SFMBT1 SFXN2 SHANK3 SIVA1 SLAIN1 SLC17A2 SLC23A2 SLC25A10 SLC2A3 SLC6A16 SORD SPATA6L SREBF1 ST7 STAB2 STX1B SUPT6H TARBP1 TBC1D23 TDRD6 TFPI2 THRAP3 TMEM205 TMEM63A TMPRSS3 TMPRSS6 TP53 TP53INP1 TRAPPC9 TRIM24 TRIOBP TSC1 TSPEAR UBE2G2 UPP2 UROC1 USP13 VPS13D VPS8 VPS9D1 VXN WDR43 WDR45 WDR72 WRN ZBTB38 ZNF385B ZNRF3 ZSWIM4

Column: pone.0114263.s001.xls-TableS8-Unnamed_5
Genes (130): ABCB1 ACSL5 ADAP2 AFF1 AFM AFP ALAS1 ALB ALDH2 ANGPTL6 AOPEP APOA2 APOC1 APOC2 ARFGEF2 ASGR2 ATM BHLHE40 C12orf57 C3 CABLES2 CAMK2G CAPN1 CD4 CDK12 CEBPG CENPE CHCHD10 CHD4 CNNM2 CNOT12 CNTN4 COP1 COPG1 CRP CTCF CYP2E1 CZIB DAP3 DCAF6 DERL1 DIXDC1 DNAH6 DRC4 DUS2 ESYT1 EYS FAF1 FASN FGB FTL GCH1 GLO1 GOSR1 GTF2I GUF1 HGSNAT HOOK3 HP IFT46 IGF2 IKZF4 IL32 INTS1 KDM4C KIF1C KNG1 LYZ MAPK6 MAT1A MAU2 MCM3 MCM4 MRPL13 MTO1 MYLK NDEL1 NFIC NISCH NTN4 OAZ1 P4HB PAFAH1B2 PAH PARD3 PHB1 PITPNC1 PKD2L1 PNPLA7 PPARD PRDM2 PYM1 QKI RALGPS2 RBP4 RFX2 RNPC3 RRP15 SDC1 SERPINA1 SERPINA3 SLC1A1 SLC30A9 SLC35C1 SLC43A3 SNTB2 SORBS2 TBC1D23 TCF7L1 TF TMEM120B TMEM216 TMEM25 TNFRSF12A TNFRSF8 TOM1L2 TPST1 TTLL5 TTPAL TTR UBR3 UIMC1 USP28 WNK1 WNT10B WNT3A WWP1 XPO1 YIPF7 ZNF595

Column: pone.0114263.s001.xls-TableS8-Unnamed_10
Genes (105): ABCD3 ADRA1A AHSG ALB ALDOB ANKS1A APOA1 APOA2 APOB APOE BCL7B BRF2 C11orf52 C2orf42 C3 C8B CA12 CD4 CD74 CDC42SE2 CES1 CHD4 COX7B2 CPB2 CPN1 CPS1 CRCP CYP3A5 DIP2C DYNC2I2 EEIG1 ELAVL1 FARP1 FGA FGB FLVCR2 FN3K FYRD1 GC GLDC GRIA4 GTF2IRD1 HAUS6 HDAC4 HELZ HNF4A HNRNPM HSP90B1 IKBKB KBTBD4 KRI1 LAMA5 LMBRD1 LRG1 LRRC8A MCTP1 MED1 MTBP MTFR1 MVB12B NDEL1 NISCH ODF2 ORM1 PACRG PAX7 PTPN6 PUM1 RAB40B RACGAP1 REEP5 RNF167 RPP14 SATB1 SELENOP SERPINA6 SH2B3 SH3BGRL2 SIKE1 SLC10A1 SLC43A3 SLC9B2 SMYD1 SPIDR SREBF1 SSB SSH2 STAU1 SUFU SULT2A1 TF TMEM138 TMEM176B TMEM25 TNFRSF12A TNS1 TPST1 TSC1 UBR4 USH2A USP34 XBP1 ZDHHC1 ZNF169 ZNF652

Column: pone.0114263.s001.xls-TableS9-Unnamed_5
Genes (53): A1BG A2M ADH1C AGXT ALB APOA1 APOA2 APOB APOC1 APOC2 APOC3 APOE APOH C1QC C1R C1S C3 CALM3 CFH CFHR1 CYP2C9 CYP2E1 FGA FGB FGG GC HMGCS2 HP HPX IGFBP2 IGFBP7 ITIH4 LBP LGALS3BP MAT1A MAU2 MT1G MT2A NCOA6 P4HB PCK1 PSAP RBP4 SAA1 SERPINA1 SERPINA3 SERPING1 TF TMBIM6 TMT1A TSHZ2 TTLL5 VTN

Column: pone.0114263.s001.xls-TableS9-Unnamed_10
Genes (44): A1BG AHSG ALB ALDOB AMBP APCS APOA2 APOC1 APOC2 APOE APOH AQP3 AZGP1 BAAT C1QB C3 C9 CD74 CES1 CLU COX5B CPS1 CYP2C18 FBP1 FGA FGB FGG FGL1 FLVCR2 FN1 GC GRHPR HMGCS2 HP NDUFA1 ORM1 PCK1 RPL38 SELENOP SERPINA1 SERPINA3 SLC35A1 TMEM176B TTR

Column: pone.0114263.s001.xls-TableS10-Unnamed_6
Genes (9): CDK15 CPA6 DOK5 FRAS1 FSTL5 RB1CC1 RGS12 TEKT3 TERT

Column: pone.0114263.s001.xls-TableS11-Unnamed_6
Genes (56): ABCC9 ADH4 ALB ARID5B CCDC69 CDH12 CHN1 CHRM3 CLASP2 CNOT1 CNTNAP5 CPS1 CYP2J2 DCAF5 DCHS2 DPP6 EPHA6 EPHX1 EYS F10 FGA FGF12 FN1 FOXK1 GCFC2 GRIA1 GTF2I KCNH1 KCNIP4 KCNT2 KHDRBS3 KIF18A LGR5 MTG1 NATD1 NELL2 OLA1 PPP2R2B PTPRD RAD51AP2 RASAL2 RBP4 RHBG SHROOM4 SLC15A5 SLC2A4RG SORD SYF2 TANC2 TCF12 TNS3 TPK1 TRPC4 VKORC1L1 WDR70 WDR93

Column: pone.0114263.s001.xls-TableS12-Unnamed_1
Genes (60): ANO4 ATP6V1E2 C1orf226 CAPRIN2 CCDC85C CCK CCNA2 CDK15 CFAP68 CGGBP1 COMMD1 CYP2J2 CYSLTR2 DDX28 EBF1 ECSCR ELOA FAM81A FCHSD2 FILIP1 FRA10AC1 GARNL3 GLDC GPR39 IFT46 IGF1R IKZF4 IPO5 KIT LEFTY1 LIMK2 LYSMD2 MARK1 NECTIN4 NIBAN1 PACRG PCDH7 PET117 PKD2L1 PMFBP1 POGLUT2 PRPF8 PSMD12 RCOR2 REG3G REST SAMD13 SDC1 SDK1 SERBP1 TECRL TERT TMEM167A TMTC4 UBASH3B WNT1 WNT10B YY1AP1 ZNF683 ZSCAN5B
